Gene lists read by software from the paper's tables and supplementary files (Rummagene). Names were converted to human gene symbols, whatever the organism studied; row order is not kept.

Genes (476): CEBPA CALM3 PRKAG3 STAT5A IL6R MB CHAD NOTCH4 TNNI3 CACNG2 SLC8A2 PFN1 P4HA1 LEPR ENO3 LEP MMP9 ADRB3 SLC2A1 LPL MYOZ1 ACTN2 INSR COX7A1 COL4A4 CKM MMP1 MCHR1 OBSCN CALB1 IGFBP3 TNNI1 P4HA2 FST IDH1 IL6 PDP1 PPARG HGF ADRA2B HCRTR2 ACVR1 MYL2 UCP2 VLDLR CRH ADH1A PLTP PRKAB1 MEF2A PKM COL5A3 TNNI2 CTSV COX5B GYS2 IGFBP5 HAPLN1 TTN CAPN10 DAG1 SLC2A9 GRB10 BMAL2 INS SLC8A1 DTNB THBS1 PRKAA2 HNF4A GYG1 STAT5B CFL2 SKI GAL COL1A1 TMOD3 ALDH1A1 UCP1 CAPN1 CPT1B GDF11 MMP3 SLC2A2 STAT3 DIO3 NEBL ALDOA ANXA1 LDHA CEBPD SLC37A4 BMP1 COL9A3 IGFBP2 MTM1 SGCA CTSZ MCHR2 TUB PFKM PDHB CDH15 ADAMTS2 IGF1R HAT1 MC2R DGAT2 BMP5 DIO2 IGF2 MYL3 CPT1A HSPG2 SLC27A1 ACR CTSH PRKAG2 AANAT CABIN1 THBS3 SMARCA2 SERPINA3 DTNA VTN SLC16A7 ARHGAP24 SDC4 SERPINA1 PSMA4 MYH4 FBN1 SERPINI1 TNNC1 ACLY CALD1 DBI NEB UCP3 TCAP PC NOTCH1 CRHR2 GPC1 THBS4 SREBF2 PSMA6 TG TKTL1 COL4A6 COL15A1 VCAN ATRN DLK1 COL4A5 PSMA3 MT-ATP6 MYEF2 FBP1 CA3 ACADVL PMP22 LOXL1 TPM1 ANK1 ADH1B ITGB1BP2 RXRB CFL1 ACACA NOTCH3 MSC IGFBP4 ME3 CTSG CHRNE PRKAA1 SREBF1 SLC16A6 LUM MYH7 PTK2B SLC2A3 CTRC FDFT1 MYL1 POMC CHRNB1 TNNT3 CTSF SPARC TGFBR2 G6PD CRAT FOXC2 DES FN1 GPC3 PCCA CFD CALML3 COL4A2 CRHR1 CAPN2 PVALB COL13A1 UGP2 MYLK PMCH CTSL ACVR2A LIPE CPT2 CTSW P4HB PLLP GYS1 PLOD2 COL5A2 CTSD COMP GHR PRKAG1 PGM1 SMAD3 SLC8A3 CD36 MYH3 MYF6 ACTN1 ADH1C CTSS SMAD4 MC4R PDLIM1 MET CALM2 COL4A1 KAT2B PPP3CA GPC4 ASIP SOCS2 RYR1 GDF1 ADRA1B CALM1 TMOD2 PSMB9 IGFBP1 APOE HCRT USHBP1 ELN CTSO EMD TMSB4Y CPE COL14A1 ACACB DMD ITGA11 FLNA MC5R PHYH BMP3 PAX7 HK2 CAPN3 ALDH3B2 ID4 PCK1 AGRP MMUT ITGA7 TGM2 FASN PCSK1 SDC1 FMOD PDK2 COL3A1 MYH1 ALDH1A3 GPD2 PSMB8 ALDH1B1 THBS2 LOXL2 BGN SERPINA6 LOX CAPNS1 GPC2 TLK2 ADRB1 MDFI ACADM CASQ1 CYP1A1 LDHB GPD1 ACTN3 PLOD3 ADAMTS5 SOCS3 GZMH LOXL3 SGCD SGCG COL6A2 MC3R ITGB3 TGFBR1 SERPINE1 PDHA2 SGCE MYH8 GH1 TMOD1 IGF1 RDH5 TPM2 ADRA2C CAPZA1 AGL NCOA2 TMOD4 TNNT2 CTRB1 AHSG GJB1 MEF2C ALDH2 COL12A1 COL7A1 FGF6 ATP1B2 ACADL PPARA FABP3 PDK1 CTSK RARG APOA1 NPY2R TGFB1 CTSB ITGAV TCF12 COL9A2 PDK3 FBN2 PSME1 PPP3CB TNNT1 PAX3 CCN2 TRH PLOD1 GAA PSMA2 LCAT BDH1 GDAP1 CREBBP PRLR COL9A1 VIM MYOD1 SLC16A4 ENO2 MSTN FOXO1 SP1 IGF2R ENG ADRA2A CHRNA1 CTSC CEBPB TMSB10 SGCB CROT COL4A3 NFKB1 PRKAB2 DIO1 COL1A2 ACO1 CS GPC6 ADRA1A CALB2 MYH2 NOTCH2 CFTR CHRNG MYF5 EID1 COL6A3 HDAC1 NRAP PSME2 UTRN COL8A2 TGFB3 ADAMTS1 LAMA2 CLCN1 COL5A1 MYOG PRDX6 CTSE SERPINA7 CHRND COL18A1 MT-CO2 PCCB ADAMTS4 PCK2 VEGFA SLC2A5 TPM4 PRDX5 FABP5 MC1R DGAT1 FABP4 GHRHR MCC GPI PDHA1 ACVR2B SENP6 EGR2 SLC2A4 GUSB SLC16A3 ADRB2 NMRK2 ACADS GSK3B SLC16A5 KAT8 PXMP2 VCL PSMB5 PYGM ADH7 MYLK2 TPM3 HCRTR1 SLC16A1 TNNC2 ITGB1 SMAD2 GPC5 PGAM1 COL8A1 DCN PGAM2 NPY1R CSRP3 FURIN FBL HADH COL6A1 CNTF ALS2 MMP2 SCD PPARD CALCA CAST SDC3
Column: 41598_2021_87683_MOESM5_ESM.xlsx-Table_S4-Table_S4_Meat_production-related_genes_analyzed_in_this_study
Caption: calculate peak area around the TSSs. The processed gene list is shown in Table **S4**  Supplementary Table S4

Genes (436): MCHR1 COL13A1 CHRNE COL4A3 ADH1C CREBBP FABP5 VEGFC CTRC THBS3 CDH15 VEGFD COL5A3 SCD PHYH SLC2A4 CFD FMOD TNNC1 PRLR SREBF1 UCP2 ALDH6A1 HGF SPARC TPM3 ACACA ADRB3 COL4A1 GPC2 TNNI3 MYF6 MYH8 INS ADAMTS5 UTRN SLC16A3 STAT5A VEGFA GPC4 ACADS VTN FGF1 PLOD2 MMP2 GUSB ITGB1BP2 SENP6 DIO2 HAPLN1 GHRHR CTSV LEP PRDX5 ALDH2 APOA1 SLC16A4 MYL1 TP53 ACADL PSMA4 SLC2A5 APOE HCRTR2 PTK2 FASN HDAC10 MMP1 PDHA1 AGL TNNT3 PDLIM1 WNT1 COL1A1 CTSB TNNC2 CPT1A GSK3B ACVR2A MMUT SLC2A2 MTM1 SOCS2 KAT8 IDH1 ENG LEPR CASQ1 CHRNA1 GPC3 CROT TNNI2 VEGFB TMOD3 TGFB1 ENO2 IGFBP1 ANXA1 TMOD4 SMAD4 CALB2 SDC1 IGF2R CTSL MB COL8A2 PSMB5 ITGB1 CALM3 ME3 TP63 FGF6 MC5R TGM2 HDAC1 PSMB9 LUM P4HA2 DAG1 NRAP CAPN10 DIO3 IGF2 BMP5 CAPNS1 PGM1 SLC16A7 NEBL COL18A1 GAA SLC27A1 STAT5B CKM TMOD2 GHRL TPM2 ALDH8A1 PLTP GJB1 MCC PPARA ADRB2 SLC37A4 ALDOA ACVR2B MYEF2 GPC5 IGFBP3 FLNA TTN NOTCH4 NMRK2 CDC42 SLC8A1 CALM2 SLC2A3 GPD1 ALDH1A1 PDK2 HDAC7 LDHB SERPINA1 HDAC11 UCP1 TPM4 SGCB COL12A1 BDH1 PRKAB2 CA3 GRB10 CPE MET LPL PLOD3 SGCD GPD2 PSMA3 CEBPA BMAL2 VCAN FST TNNT1 MMP3 G6PD ACTN2 PDK3 TGFBR1 OBSCN VCL CFTR LOXL1 ATP1B2 CRAT AHSG SERPINE1 SGCG PPARD MYLK2 HADH ACTN3 IGFBP2 TRH IGFBP4 ITGAV PLLP CALCA DMD PRDX6 GH1 HAT1 SMAD3 AGRP SDC3 ADRB1 MYF5 MEF2C ACADVL CACNG2 PYGM NPY1R PFKM ADRA2A ALDH5A1 EMD ACLY CAPN2 DIO1 P4HA1 THBS1 PSME2 PGAM1 IGF1 CFL2 HDAC8 PXMP2 COX7A1 FURIN ACACB HDAC2 PCCA FOXC2 FBN1 ACVR1 RDH5 TCF12 PMP22 CTRB1 COL6A1 MYH2 CRHR2 TNNI1 ADAMTS4 DTNA CTSK HDAC5 PAX3 IGFBP5 MYL3 SMAD2 PRKAG3 SLC8A3 SLC16A6 CPT1B GYS1 PDHB CPT2 RYR1 MYOG RARG CAST CRH ADRA1A CHAD ACO1 COX5B PSMA2 HDAC6 PSMA6 GHR PSMB8 PSME1 MSC CTSF PPARG PFN1 PCK1 COL3A1 CALD1 PPP3CA CHRND RXRB SGCE PRKAB1 LOX CAPN1 COL8A1 ASIP DTNB TGFB3 MYOZ2 CD36 UCP3 ITGB3 PLOD1 PRKAA1 CLCN1 ADAMTS1 MDFI TMSB10 COL6A2 CAPZA1 CTSS HNF4A ACADM COL15A1 THBS2 VIM TGFBR2 SMAD6 LDHA NFKB1 TUB CTSC CAPN3 ACTN1 GAL PDHA2 MYOZ1 HDAC3 DES TMOD1 CTSD MMP9 ITGA7 DGAT1 VLDLR PVALB PDP1 SGCA LCAT ELN AANAT FABP4 LOXL3 BMP3 IL6 SMARCA2 P4HB MYL2 GPC6 ANK1 TNNT2 FDFT1 CCN2 MYOD1 STAT3 MYH3 IGF1R SERPINA7 MC4R GPI THBS4 CALM1 SLC16A1 CEBPD FABP3 ADAMTS2 CS CTSZ PGAM2 HCRTR1 GYS2 MYH1 MYH7 CRHR1 SLC2A1 PCK2 PCCB MSTN NPY2R SP1 SREBF2 DCN COL1A2 HCRT MEF2A TLK2 DBI ENO3 PPP3CB TCAP SOCS3 ATRN COMP DGAT2 SMAD7 EID1 CTSW PMCH PRKAG1 FBL ACR LOXL2 CHRNB1 PDK1 CTSH CALB1 UGP2 CSRP3 DLK1 ADRA2B PCSK1 MYLK POMC SERPINI1 MC2R FGFR1 MYOZ3 MC1R BGN ACAN ADRA1B MTTP FN1 CHRNG CFL1 GDAP1 GYG1 PC TG PRKAA2 FBP1 IL6R TPM1 FBN2
Column: 41598_2021_87683_MOESM5_ESM.xlsx-Table_S4-Unnamed_1
Caption: calculate peak area around the TSSs. The processed gene list is shown in Table **S4**  Supplementary Table S4

Genes (216): CTSC PSMB5 PXMP2 ADRA1A TPM1 PSMB9 IGF2R AGRP ITGAV FLNA SENP6 HCRT FBP1 LDHA ALDH6A1 PDHB TCF12 CPT1A IGF1R CFL2 VIM VEGFB SPARC HDAC5 HDAC10 IGFBP3 CEBPA MYF6 SMAD7 PDK1 CROT ADRB1 PDHA1 THBS3 GPD2 DGAT2 ADRB2 CFL1 ADAMTS5 APOE COX5B IDH1 GPC6 DGAT1 EID1 ATP1B2 PTK2 HDAC1 TMOD3 SLC37A4 PRKAB2 ACADL P4HB TLK2 CEBPD HDAC11 ACADS COL4A3 GHR MTM1 CAPN2 ACLY GPC3 P4HA2 PCCB CPT1B CALM2 ADRA2B FDFT1 PDK2 MYOZ1 SLC16A7 ATRN GYS1 PPARD GPC4 TGFB3 MCC ALDH2 PSME1 PHYH PPARA PRKAA2 ADAMTS2 PRKAA1 FABP3 GSK3B PDP1 PSMB8 CTSD UGP2 IL6R ADAMTS1 ACTN1 GAA P4HA1 SLC27A1 APOA1 SMAD3 CFTR MEF2C MYEF2 TPM2 CAPZA1 BDH1 PSMA6 TMSB10 PRDX5 GUSB TGFBR2 CTSF SLC2A1 ACVR2B STAT5A HDAC6 EMD HAT1 SMAD6 VEGFC SERPINI1 PCCA GPC5 PLLP FN1 VCL PSMA2 ALDOA CPT2 CS RARG CALM3 CTSH GPI PGM1 ACTN3 TP53 PRDX6 ITGB1 ALDH5A1 CALM1 PSME2 FASN SLC2A3 RXRB MEF2A CREBBP PSMA3 PLOD2 UCP2 SMARCA2 TNNC2 PCK2 PFN1 KAT8 CHRNE LOXL2 CTSZ SGCB MMUT PDK3 CAPNS1 FBL COL4A1 SP1 PRKAB1 CAPN1 ME3 IGFBP2 TGFBR1 DBI VTN PC CTSL CRAT LOXL3 SREBF1 HDAC3 SDC1 ENO3 IGFBP4 SOCS3 THBS1 G6PD CTSV STAT3 VEGFA PPP3CA ACO1 AGL FST TGFB1 SOCS2 ACADVL DMD ITGB3 PFKM GYG1 PLOD3 CAST PLTP FBN1 PDLIM1 VLDLR LDHB PGAM1 MET HDAC8 HDAC2 ACVR2A FURIN ACADM PPP3CB PSMA4 CCN2 HADH SLC16A1
Column: 41598_2021_87683_MOESM5_ESM.xlsx-Table_S4-Unnamed_2
Caption: calculate peak area around the TSSs. The processed gene list is shown in Table **S4**  Supplementary Table S4

Genes (203): IGF2R GHR ACADM EID1 PGM1 RXRB LOXL3 CPT1B HDAC6 MMUT COX5B AGL PSMB8 CS PRKAA2 CTSZ SDC1 SENP6 THBS3 ADRB1 COL4A3 STAT3 TCF12 PRDX5 DMD VTN MCC FBN1 GPC4 STAT5A TPM2 PRKAB2 HDAC1 THBS1 GPI DBI TLK2 ACTN1 MTM1 CAPNS1 PDK2 MEF2A ACADS ATRN ADRA2B CAPN1 IDH1 PLTP SMARCA2 FBP1 PXMP2 BDH1 SLC27A1 LOXL2 KAT8 PSME1 TGFB1 SLC2A3 ACADL PHYH CROT SMAD7 VEGFC ALDH5A1 FBL TMSB10 FN1 PTK2 MYOZ1 ALDH6A1 FABP3 PRKAB1 PCCB IGFBP2 HDAC5 PLLP PDK3 ACO1 IL6R CREBBP ADRB2 ADAMTS1 HAT1 SLC16A7 GPC6 MYF6 PSMA6 CFTR GYS1 TP53 PPP3CA FLNA GUSB PSMA4 SLC37A4 ALDOA PFKM DGAT1 PFN1 VCL PPARD CTSV PSMB9 SOCS3 PCCA IGFBP4 PDHA1 HADH SLC16A1 ENO3 FURIN CPT2 CFL1 VIM AGRP CAPN2 ADAMTS2 DGAT2 ALDH2 GPD2 G6PD ACVR2A CTSF PPARA TGFBR1 SLC2A1 ME3 CTSH PGAM1 CFL2 PCK2 P4HB CAPZA1 ATP1B2 MET PSMB5 ITGB1 GPC5 SPARC PC P4HA1 VEGFA ADRA1A SOCS2 VEGFB ADAMTS5 SERPINI1 TNNC2 APOA1 SMAD3 ITGAV GAA P4HA2 SMAD6 FASN PRDX6 SP1 PSMA3 HDAC10 ACADVL MYEF2 GYG1 TPM1 CCN2 TGFB3 ACLY CPT1A IGFBP3 UCP2 APOE PDP1 PRKAA1 CAST PSMA2 EMD PDLIM1 FST HDAC3 MEF2C PLOD3 HDAC2 SGCB GSK3B VLDLR LDHB PLOD2 RARG UGP2 PDHB PDK1 SREBF1 FDFT1 ACVR2B CTSC GPC3 COL4A1 PPP3CB HDAC11 LDHA PSME2 CHRNE HDAC8 TGFBR2
Column: 41598_2021_87683_MOESM5_ESM.xlsx-Table_S4-Unnamed_3
Caption: calculate peak area around the TSSs. The processed gene list is shown in Table **S4**  Supplementary Table S4

Paper: PMC8050253
